Paper: PMC3828613
Source: Rummagene, which extracts columns of genes from supplementary tables. Genes are given as human symbols even where the study used another organism, and not in the table's order.

Column: peerj-01-201-s007.xlsx-A-Unnamed_1
Caption: MDA-MB-231 cellular genes: 286 Biological Process (BP) categories and 91 Molecular Function (MF) categories (**Table S2**)  Gene Ontology (GO) enrichment analysis using the DAVID bioinformatics resource of Genes found in cellular and exosomal samples(A) Gene lists for GO enrichment analysis. (B) GO enrichment of cellular genes. (C) GO enrichment of exosomal genes. (D) GO enrichment of top 115 expressed cellular genes  Click here for additional data file
Genes (114): RPL24 ERRFI1 H2AC6 MT-ND4 HSP90B1 RPS5 RPS8 BTF3 RPS20 RPL3 RPS3 RPL10A MT-CO3 EEF1G HSP90AA1 RPL29 MT-ND3 H1-2 PRSS23 RPS28 H4C3 RPS14 RPL11 RPL9 RPS2 RPL23 IGFBP4 RPL7A RPL35 RPL18A RPLP1 RPS11 RPS3A RPS23 ATP5MF RPL23A TPT1 CD44 ENO1 LGALS1 UBB RPL17 RPL21 RPL5 RPL13A TMSB4X EIF4A1 MYL6 RPL27 RPL26 HSPA5 MT-CO1 CLIC1 KRT19 DKK1 RPL10 PHLDA1 RPL19 CCN1 YWHAE RPL31 MT-CO2 RPS6 FTL RPL36A HSPA8 RPL37A RPL18 RPL8 RPL4 TMSB10 AXL RACK1 RPS25 RPL36 MT-ND4L RPS27 VIM RPS18 NPM1 H3C2 RPL12 RPS16 RPS21 H4C2 CALM2 RPL13 RPL35A RPS4X RPS12 RPL7 RPL28 H3C3 CALR RPLP0 ELOB S100A6 B2M RPS24 H1-4 TXNIP RPL37 EEF2 TUBB GAPDH CFL1 EEF1A1 COX6A1 RPLP2 RPS7 SERPINE1 RPS15 PPIA RPL27A

Column: peerj-01-201-s007.xlsx-A-Unnamed_2
Genes (114): SF3B5 RPS14 RPS19 LGALS1 RPL10 S100A11 EEF1D MYL12A RPL9 MYL6 EIF4A1 FTH1 RPS27A RPS5 RPS3 RPL28 UBB RHOC RPL37A RPL10A SNRPG UBA52 GAPDH RPL13 COX7B ANP32B RPL24 RPL17 SMCO4 S100A16 DYNLL1 TMSB10 RAB13 EEF1G RPL35 RPS2 TUBB ENO1 RPL34 COX6A1 C12orf75 RPS28 BEX3 ATP5MG EEF1A1 RPL19 PKM RPS16 S100A6 RPL39 MIF RPL8 SERF2 RPS23 ACTG1 RPL11 RPS10 ACTB PFN1 MT2A RPS11 COX4I1 RPL29 PPIA RPS20 RPL18A RACK1 RPL15 RPL30 HNRNPA1 RPLP2 S100A13 CFL1 UQCRQ ELOB RPS8 RPL38 MT-CO2 H1-4 H2AZ2 EIF5A RPS21 RPL37 FTL RPL3 TPT1 PTMA RPS15 RPL41 RPS12 RPL23 TPM4 RPL13A ATP5IF1 TMSB4X RPL27A SRP14 C19orf53 RPLP1 VIM RPL12 RPL26 H3C3 RPS29 RPS18 RPL32 RPS24 RPS9 BTF3 RPL35A RPL18 RPLP0 COPE TAGLN2

Column: peerj-01-201-s007.xlsx-A-Unnamed_3
Genes (68): HNRNPA1 TMSB10 RPS5 RPS20 RPS2 RPL35A RPS8 RPL41 RPL11 RPL13 RPL15 RPS21 RPS14 RPS16 RPS3 RPL35 COX7B TPT1 RPS28 RACK1 RPS12 ANP32B FTH1 EEF1D RPL3 PTMA TMSB4X SERF2 COX4I1 RPL32 VIM RPL10 RPL24 RPL8 TPM4 RPS19 RPS9 RPL30 RPL28 RPLP1 RPS15 RPS24 RPL19 RPL37 RPL17 GAPDH RPL9 RPL13A RPL27A RPL37A RPL18A RPS23 LGALS1 EEF1A1 RPL26 SNRPG EEF1G RPLP2 RPS18 PPIA RPL38 ACTB RPLP0 FTL S100A6 RPL23 RPS27A MYL6

Column: peerj-01-201-s007.xlsx-A-Unnamed_4
Genes (44): H2AZ2 COPE PKM RPL29 H3C3 CFL1 RPL10A PFN1 SF3B5 MIF H1-4 ACTG1 S100A11 RPL18 EIF4A1 RPS29 MYL12A TUBB UBA52 C19orf53 RHOC MT-CO2 BEX3 S100A13 RPL39 ATP5MG S100A16 RPL34 DYNLL1 TAGLN2 ENO1 SRP14 RPL12 UQCRQ EIF5A ELOB UBB RPS11 RPS10 ATP5IF1 COX6A1 MT2A BTF3 C12orf75

Column: peerj-01-201-s008.xlsx-Supplemental_Table_3-Supplemental_Table_3_List_of_primers_used_for_qRT-PCR_List_of_primers_used_for_qRT-PCR
Caption: Rotor-Gene (Qiagen) using a SYBR Green PCR Master Mix. Primer sequences are provided in **Table S3**  List of primers used for qRT-PCR  Click here for additional data file
Genes (5): FTH1 RPL28 RAB13 FTL EEF1A1
